Paper: PMC12000932
Source: Rummagene, which extracts columns of genes from supplementary tables. Genes are given as human symbols even where the study used another organism, and not in the table's order.

Column: JEV2-14-e70071-s001.docx-2-Protein_name
Genes (94): ABHD12 AFG3L2 AMFR APMAP ARMC10 ATL3 ATP2A2 CAMLG CISD1 CKAP5 COMT COX20 CYB5R3 CYBC1 DAD1 DDOST DHCR24 DLGAP5 DNMT1 DPM1 ERGIC1 ERLIN1 ESYT2 FADS1 FAF2 FAM241A FNDC3A FNDC3B GK H1-5 HACD3 HELLS HMOX1 LEMD3 LPCAT1 LRRC59 MAP1B MGST1 MGST3 MKI67 MMGT1 MOGS MOSPD1 MPDU1 MT-CO2 MTCH2 MTFP1 NCEH1 NDC1 NDUFA13 NDUFB8 NOA1 PDS5A PGRMC1 PNPLA6 PPP3CB PRAF2 PREB PRKDC PTPN1 RDH11 RFC1 RPN1 SEC11A SEC22B SEC61A1 SEC63 SLC25A20 SLC27A4 SMPD4 SPCS2 SSR1 STBD1 STK10 SUN1 THEM6 TMCO1 TMEM167A TMEM33 TMEM43 TMX1 TMX2 TMX3 TOMM20 TOMM40 TOMM6 TOP2B UQCRQ VAPB VDAC3 VRK2 WFS1 ZMPSTE24 ZNF512

Column: JEV2-14-e70071-s001.docx-2-Protein_name_1
Genes (95): AKR1C1 ALDH3A2 ALG5 APOOL ARMCX1 ASPH ATL2 ATP5MK BAZ1B CANX CCDC47 CEP131 CERS2 CHD4 CHLSN CISD2 CLPTM1L CTCF CYB5B CYP20A1 CYP51A1 DDX21 DDX52 DHODH DHRS7 DHRS7B DIDO1 DRG2 EMC3 EMC7 EMD EPHX1 ESYT1 FAM241B GOSR2 H3-7 H4C11 HBA2 HMGN1 IER3IP1 IFI16 KIF22 KIF23 KTN1 LBR LETM1 LNPK LPCAT2 LPCAT4 MAP4 MAP7D1 MARCHF5 MAVS MICAL2 MLEC MRPL14 MRPL43 MTCH1 MTDH NDUFAF4 NUSAP1 OSBPL8 PARP1 PBXIP1 PTRH2 RACGAP1 RETSAT RPN2 RRBP1 SACM1L SCCPDH SEC61B SEL1L SERBP1 SGPL1 SMARCA5 SRPRA SRPRB STX18 STX5 THOC2 TKT TMED10 TMEM205 TMEM214 TMPO TMUB1 TOMM70 TOP2A TOR1AIP1 TPX2 TRIP12 UTP20 YIF1B ZNF638
